Paper: PMC9412022
Source: Rummagene, which extracts columns of genes from supplementary tables. Genes are given as human symbols even where the study used another organism, and not in the table's order.

Column: fphar-13-965038.nxml--Original_bases
Caption: proteins were inactive due to the aggregation during purification. Then we screened 17 mutations (**Table 1**)  Mutation screening for UGT2B7-BRILTCTCATAATGCCGCTGTTGACCTATTCCTC
Genes (7): CAT, CGA, GGCT, GLYAT, QPCT, SERPINA1, TAT

Column: fphar-13-965038.nxml--Final_bases
Caption: proteins were inactive due to the aggregation during purification. Then we screened 17 mutations (**Table 1**)  Mutation screening for UGT2B7-BRILTCTCATAATGCCGCTGTTGACCTATTCCTC
Genes (6): CAT, GLS, GUCY2C, PCYT1A, QPCT, SERPINA1
